Gene lists read by software from the paper's tables and supplementary files (Rummagene). Names were converted to human gene symbols, whatever the organism studied; row order is not kept.

Genes (380): ABCB4, ABCC8, ABCG4, ACTL6B, ADAM11, ADAM12, ADCYAP1, ADRA2A, AIFM3, AK5, AKAP6, AMER3, ANKRD33B, ANKRD34A, ANKRD34C, ANXA3, ARHGAP44, ARHGDIG, ASIC2, ASPA, ASPM, ATP2B3, ATP8A2, AURKA, AURKB, BDNF, BHLHE22, BIRC5, BRIP1, BSN, BUB1, BUB1B, C11orf87, CABP1, CACNA1B, CACNA1E, CACNA2D3, CACNG2, CACNG3, CALB1, CALN1, CALY, CAMK2A, CAMK4, CAMKK1, CAMKV, CASP8, CBLN2, CBX2, CCDC177, CCDC184, CCDC85A, CCK, CCKBR, CCL3, CCNB2, CDC20, CDCA7, CDH12, CDH18, CDK1, CDK2, CDK5R2, CDS1, CELF4, CENPE, CENPF, CENPK, CENPU, CEP55, CES4A, CFI, CHD5, CHEK1, CKAP2L, CKMT1B, CLEC2L, CNNM1, CNTN3, CNTN4, CORO6, CPLX2, CPNE6, CPNE9, CPXM1, CREG2, CRH, CRYBG1, CRYM, CTXN3, CUX2, CYP4X1, CYTL1, DDIAS, DDN, DDX3Y, DEPDC1, DLG2, DLGAP5, DOK6, DTL, E2F7, EEF1AKMT3, EGR4, EMILIN2, EN1, ENTPD3, EPCIP, EPHA10, EPHA5, EPHA7, ERAP2, ESPL1, ETNPPL, EZH2, FANCD2, FBN2, FGF13, FNDC9, FOXM1, FREM2, FRMPD2, FRMPD4, FSTL5, FXYD1, FXYD7, GABRA1, GABRA2, GABRA4, GABRB1, GABRB2, GABRD, GABRG1, GABRG2, GAD2, GALNT17, GALNT9, GARIN5A, GDF10, GJB6, GLS2, GOLGA7B, GPR83, GPX7, GRIN2A, GRIN2C, GRM1, GRM3, GRM5, GRM7, HAS2, HCN1, HHATL, HJURP, HMGA2, HMMR, HOOK1, HPCAL4, HS3ST4, HS6ST3, HSPA6, HTR2A, HTR2C, IGF2BP3, IL1RAPL1, INA, INAVA, INPP5J, IPCEF1, IQGAP3, ITPKA, JPH3, KCNA1, KCNH3, KCNIP4, KCNJ3, KCNJ4, KCNJ6, KCNJ9, KCNK12, KCNK3, KCNV1, KDM5D, KIAA0319, KIF11, KIF14, KIF15, KIF18B, KIF20A, KIF23, KIF2C, KIF4A, KIFC1, KLHL1, KNDC1, KNL1, KRT222, KSR2, LGI1, LGI3, LINGO2, LOX, LRFN5, LRR1, LRRC7, MAL2, MAP7D2, MAST1, MCM2, MELK, MFAP2, MKI67, MMP9, MYT1L, NDC80, NECAB1, NEFM, NELL1, NEUROD2, NKAIN2, NOS1, NOX4, NPAS4, NRG1, NTSR2, NUF2, NUSAP1, NWD2, OGDHL, OIP5, OLFM3, OPALIN, OTUD7A, PACSIN1, PAK6, PANX2, PBK, PCLAF, PCLO, PCP4L1, PCSK2, PDE1A, PDIA2, PDIA5, PEX5L, PHF24, PHYHIP, PIMREG, PLAU, PLCH2, PLCXD3, PNMA3, PNMA8B, PNOC, POLE2, POSTN, PPFIA2, PPFIA3, PPP1R1B, PPP2R2C, PPP4R4, PRKCG, PRMT8, PRPH2, PRSS3, PTPN20, PTPN5, PTPRR, PTPRT, PTX3, PVALB, PYGM, RAB3C, RALYL, RBFOX1, RBFOX3, RELN, REPS2, RGS7, RGS7BP, RHBDL1, RIMS1, RIMS2, RNASEH2A, RPH3A, RPS4Y1, RRM2, RTN4R, RTN4RL1, RYR2, SCN2B, SCN3B, SDR16C5, SEC14L5, SERTM1, SH2D5, SH3GL2, SH3GL3, SHCBP1, SHISAL1, SIX1, SLC12A5, SLC17A6, SLC17A7, SLC24A2, SLC24A4, SLC32A1, SLC35F3, SLC6A15, SLC6A17, SLC7A14, SLC8A2, SMIM43, SNAP91, SNCB, SNCG, SPHKAP, SPMIP6, SPOCK3, SPTB, SPX, SRCIN1, SRPX2, SRRM4, SST, ST8SIA3, STAT4, STK32B, STPG1, STUM, STX1A, STX1B, STXBP5L, STYK1, SULT4A1, SV2B, SVOP, SYN1, SYN2, SYNPR, TAC1, TAFA1, TCERG1L, TCF19, TENM2, TENM3, TIMP4, TLR3, TMEM130, TMEM151A, TMEM151B, TMEM45A, TMSB15A, TMT1B, TNFAIP3, TOP2A, TPX2, TRHDE, TROAP, TRPM3, TTC9B, TTK, TUBB4A, UBE2C, UHRF1, UNC13C, UNC5A, UNC5C, UPP2, VIPR1, VSNL1, VSTM2A, VSTM2L, WIF1, WSCD2, XKR4, YJEFN3, ZMAT4, ZNF385B, ZNF488
Column: 12672_2025_3450_MOESM1_ESM.xlsx-Supplement_Table_S1-Tag

Genes (785): A2M, AAMDC, ABHD2, ABT1, ACVRL1, ADAM22, ADAM9, ADAP2, ADD3, AFG2B, AIF1, AK1, AKAP14, ALDH1L1, ALG9, ALOX5, ALOX5AP, AMN1, ANAPC2, ANK3, ANKRD45, ANXA5, AP1G1, AP2A1, AP3B2, APEX1, APH1A, APOBEC3G, AQP4, ARAP2, ARHGDIA, ARHGEF2, ARID2, ARPC1B, ASF1B, ASPM, ATL1, ATN1, ATP6V1H, ATP8A2, ATXN2L, AURKA, AURKB, B3GNT7, BAIAP3, BBOF1, BBOX1, BCS1L, BEND3, BIRC5, BRD3OS, BRIP1, BSN, BTBD2, BTBD8, BTN3A3, BUB1, BUB1B, C14orf119, C1QTNF4, C1R, C1orf35, C2orf80, C3AR1, C3orf38, C4orf46, C7orf57, C8orf34, CAMK2N2, CAMK4, CAPG, CAPS, CASP1, CASP2, CBX3, CCDC146, CCDC191, CCDC30, CCDC40, CCDC74B, CCNA2, CCNB1, CCNB2, CCNT2, CCR1, CD14, CD248, CD53, CD58, CD93, CDC20, CDC25A, CDC6, CDCA2, CDCA3, CDCA4, CDCA5, CDCA7, CDCA8, CDK1, CDKN3, CDS2, CELF4, CELF5, CELSR1, CENPB, CENPE, CENPF, CENPH, CENPK, CENPL, CENPM, CENPU, CENPW, CEP128, CEP55, CEP57, CETN2, CFAP126, CFAP251, CFAP276, CFAP300, CFAP418, CFAP43, CFAP46, CFAP52, CFAP69, CFAP70, CFAP90, CFAP91, CFAP96, CHAF1A, CHEK1, CHGB, CIMAP1B, CIMAP3, CISD1, CKAP2L, CKMT1B, CKS1B, CKS2, CLCN6, CLEC7A, CLU, CMC4, CMTM3, CMTR2, CNOT11, COBL, COL4A1, COL4A2, COPG2, COX18, CPAP, CPLX2, CPSF3, CRLF1, CSNK1G3, CSRP1, CSTA, CTSB, CXCL16, CYB5D1, DACH1, DBF4, DBR1, DCAF16, DDIAS, DDX39A, DEPDC1, DEPDC1B, DERL2, DET1, DFFB, DKC1, DKK3, DLG2, DLG3, DLG4, DLGAP5, DNAAF1, DNAAF10, DNAAF11, DNAAF4, DNAH5, DNAH7, DNAI4, DNAI7, DNAJC17, DNAJC27, DNAJC6, DNALI1, DNMT3A, DRAM1, DRC2, DRC3, DRC9, DROSHA, DTL, DTX3L, DTYMK, DUSP18, DUSP26, DYNLRB2, DYNLT5, ECSCR, ECT2, EFCAB14, EFHC1, EFHC2, ELF1, ELOVL4, EMG1, EMP1, ENG, ENKUR, ENTPD1, EPB41L1, EPHX1, ERBB2, ERBB3, ERCC6L, ESCO1, ESPL1, ETNK1, EXO1, EXOSC2, EXOSC9, EXT2, EZH2, FA2H, FAM131B, FAM133B, FAM234B, FANCD2, FANCE, FANCI, FANK1, FBL, FBXL16, FBXO15, FBXO33, FBXO41, FBXO5, FBXW9, FCER1G, FCGBP, FCGR1A, FCGR2A, FCGRT, FEN1, FHIP2A, FIG4, FIGNL1, FIZ1, FKBP8, FLNA, FOXJ1, FOXM1, FPR1, FSAF1, GABPA, GABRB2, GALNS, GALNT3, GAS2L1, GAS2L3, GBP2, GDI1, GEMIN2, GEMIN4, GEMIN5, GIMAP2, GIMAP6, GINS1, GINS2, GJA1, GLB1L, GLIS3, GLT1D1, GMCL1, GMEB1, GMPR, GNB5, GPC2, GPR65, GRAMD2B, GRIA3, GRIK3, GRINA, GSTK1, GTF2H4, HADHB, HARS2, HAUS1, HAVCR2, HCCS, HCLS1, HECTD4, HEPACAM, HERC1, HJURP, HLA-A, HLA-B, HLA-C, HLA-DMA, HLA-DMB, HLA-DRB1, HLA-E, HLA-F, HLA-G, HMGB2, HMGXB4, HMMR, HNRNPAB, HOGA1, HPCA, HSDL2, HSPG2, HYCC2, ID4, IFI35, IFIT2, IFIT3, IFT140, IFT22, IFT46, IL13RA1, ILF2, IPO4, IQCK, IQGAP3, IREB2, IRF2BP1, ITGA1, ITGAM, ITGB2, ITPKB, ITPRIPL2, JHY, JPH3, KANSL2, KAT2B, KCNJ10, KDM5C, KIF11, KIF14, KIF15, KIF18A, KIF18B, KIF20A, KIF22, KIF23, KIF2C, KIF3C, KIF9, KLRC1, KNL1, KNTC1, L3HYPDH, LAPTM5, LAT2, LCP2, LIAT1, LIG1, LIMS1, LITAF, LMBRD2, LMNB1, LMNB2, LMTK1, LRP10, LRP2BP, LRR1, LRRC23, LRRC34, LRRC46, LRRC4C, LRRK2, LRTOMT, LSM7, LY75, LY86, LY96, LZIC, MAD2L1, MADD, MAGT1, MAML1, MAOB, MAP7D2, MAPK14, MAPK8IP3, MARVELD2, MASTL, MAU2, MBD2, MBTPS2, MCM10, MCM2, MCM3, MCM4, MCM6, MCM7, MCM8, MDH1B, MED27, MELK, MESD, METTL22, METTL2B, MEX3A, MEX3B, MEX3C, MIGA2, MIPEP, MKI67, MLC1, MLF1, MND1, MNDA, MNS1, MOAP1, MORN2, MORN3, MORN5, MRO, MROH1, MRPL22, MRPS23, MSH6, MSR1, MSX1, MTFR2, MTMR9, MTRF1, MVP, MYBL2, MYCBP2, MYO1F, MYOF, MYT1L, NACC2, NAPB, NASP, NCAPD3, NCAPG, NCAPG2, NCAPH, NDC1, NDC80, NDE1, NDRG3, NEBL, NECAP1, NEK11, NEMP1, NFXL1, NKAP, NKX2-2, NME5, NMI, NOA1, NOC3L, NOL11, NOL8, NPAS3, NPC2, NSD2, NSG2, NT5E, NTRK2, NUCB1, NUDT1, NUF2, NUP155, NUP205, NUP62CL, NUSAP1, ODAD4, OIP5, OLIG2, OMG, OSMR, PACRG, PALB2, PAQR6, PARD3B, PARP14, PARP9, PBDC1, PBK, PBXIP1, PCGF1, PCLAF, PCNA, PDGFRB, PDPK1, PECAM1, PELI3, PHF14, PIAS3, PIERCE1, PIERCE2, PIGF, PIH1D2, PIMREG, PKM, PLAAT4, PLEKHA7, PLEKHG4B, PLK4, PLLP, PLPP3, POLD1, POLE2, POLR1C, PON2, POP4, POP5, POU2AF3, PPFIA3, PPIL6, PPIP5K2, PPP1R16A, PPP1R36, PPP1R3F, PPP1R9B, PPP2R5A, PPP3CB, PPP3R1, PPWD1, PRC1, PRDM15, PRIM1, PRKACA, PRPF31, PRR29, PSMA7, PSMB8, PSMB9, PSME3, PTPRE, PTTG1, PTTG1IP, PYCARD, QKI, RAB11B, RAB13, RAB31, RAB36, RAB3A, RAB3C, RABGAP1L, RAC2, RACGAP1, RAD51, RAD51AP1, RAE1, RAVER1, RBCK1, RBM45, RBMX2, RBSN, RCC2, RCSD1, REX1BD, RFC3, RFC4, RFT1, RFX4, RGS22, RGS7, RHBDF2, RHOC, RHOG, RIMS1, RIMS2, RNASE6, RNASEH2A, RNASET2, RNF139, RPF1, RPIA, RRM1, RRM2, RRN3, RSPH1, RSPH4A, RSPH9, RUBCNL, RUFY1, RUNDC3A, RUSC2, S100A11, S100A4, S100A6, S100B, SAAL1, SACK1D, SAMSN1, SCAF1, SCAF4, SCAI, SCAMP5, SCIN, SCN1A, SEMA5A, SENP5, SERPINA1, SFXN5, SGIP1, SGO2, SGTB, SH3GL2, SHC3, SIKE1, SIRPA, SKIC3, SLC15A2, SLC15A3, SLC1A1, SLC1A3, SLC30A4, SLC35F6, SLC41A1, SLC7A14, SLC7A7, SLC9A9, SLITRK2, SMARCC1, SMC4, SMIM3, SMIM5, SNAP23, SNAP25, SNRPD1, SNRPE, SNRPF, SORCS3, SOX10, SP100, SPA17, SPAG1, SPAG5, SPAG6, SPATA17, SPATA24, SPATA33, SPC25, SPDL1, SPEF1, SPEF2, SPMIP6, SQOR, SRCIN1, SRGN, SRSF6, SRSF7, ST6GALNAC2, ST8SIA3, STIL, STK33, STMN3, STXBP1, SUGP1, SULT4A1, SUMF1, SYN1, SYN2, SYNC, SYNGR1, SYNJ1, SYNM, SYP, TACC3, TANK, TAP1, TBC1D10B, TCTN1, TEFM, TEX26, TEX9, TGFA, THADA, THAP5, TIMELESS, TIMP1, TK1, TLR1, TLR2, TLR3, TMED5, TMEM101, TMEM107, TMEM151B, TMEM204, TMEM231, TMEM232, TMEM9B, TMPO, TMSB15A, TNFRSF1A, TOGARAM2, TOP2A, TPPP3, TPRKB, TPX2, TRAM1, TRAPPC1, TRAPPC13, TRIM14, TRIM56, TRMT61B, TSNAXIP1, TTC12, TTC21A, TTC27, TTC7A, TTI2, TTK, TTLL5, TTYH1, TUBE1, TXLNG, TYMS, TYROBP, UBA1, UBE2C, UBE2S, UBXN10, UIMC1, UNC13A, USP1, USP48, USP5, VAMP3, VAMP5, VAMP8, VASH2, VCPIP1, VPS33B, VSIG4, VSIR, VWA3A, VXN, WDR3, WDR36, WDR49, XPO5, YWHAG, ZBBX, ZBED4, ZBTB47, ZC2HC1C, ZC3H4, ZC3H7B, ZC3HAV1, ZMYND10, ZMYND12, ZNF133, ZNF222, ZNF26, ZNF260, ZNF3, ZNF300, ZNF318, ZNF320, ZNF367, ZNF398, ZNF416, ZNF507, ZNF540, ZNF567, ZNF623, ZNF71, ZNF766, ZNF77, ZNF776, ZNF789, ZNF830, ZNF93, ZSCAN21, ZWINT, ZYG11B
Column: 12672_2025_3450_MOESM1_ESM.xlsx-Supplement_Table_S2-Gene

Genes (36): ASPM, AURKA, AURKB, BIRC5, BRIP1, CCNB2, CDC20, CDK1, CENPE, CEP55, CHEK1, CKAP2L, DLGAP5, EZH2, FANCD2, FOXM1, HJURP, HMMR, KIF11, KIF14, KIF15, KIF20A, KIF23, MCM2, MELK, MKI67, NDC80, NUF2, NUSAP1, OIP5, PBK, PCLAF, TLR3, TOP2A, TPX2, UBE2C
Column: 12672_2025_3450_MOESM1_ESM.xlsx-Common_Genes-RRM2

Genes (35): ASPM, AURKA, AURKB, BIRC5, BRIP1, CCNB2, CDC20, CDK1, CENPE, CEP55, CHEK1, CKAP2L, DLGAP5, EZH2, FANCD2, FOXM1, HJURP, HMMR, KIF11, KIF14, KIF15, KIF20A, KIF23, MCM2, MELK, MKI67, NDC80, NUF2, NUSAP1, OIP5, PBK, PCLAF, RRM2, TOP2A, TPX2
Column: 12672_2025_3450_MOESM1_ESM.xlsx-String-node1

Genes (34): AURKA, AURKB, BIRC5, CCNB2, CDC20, CDK1, CENPE, CEP55, CHEK1, CKAP2L, DLGAP5, EZH2, FANCD2, FOXM1, HJURP, HMMR, KIF11, KIF14, KIF15, KIF20A, KIF23, MCM2, MELK, MKI67, NDC80, NUF2, NUSAP1, OIP5, PBK, PCLAF, RRM2, TOP2A, TPX2, UBE2C
Column: 12672_2025_3450_MOESM1_ESM.xlsx-String-node2

Genes (20): ASPM, AURKA, AURKB, CDC20, CDK1, CENPE, CHEK1, DLGAP5, HMMR, KIF11, KIF15, KIF23, MELK, MKI67, NUSAP1, OIP5, PBK, RRM2, TOP2A, UBE2C
Column: 12672_2025_3450_MOESM1_ESM.xlsx-Top20-Unnamed_1

Paper: PMC12491134
